Paper: PMC6099228
Gene lists read by software from the paper's tables and supplementary files (Rummagene). Names were converted to human gene symbols, whatever the organism studied; row order is not kept.

Column: JANE-87-1440-s001.xlsx-landscape-Table_S1_The_percentages_of_landcape_structures_within_a_radius_of_500_m_around_each_field
Caption: 44% around each field while this was 2%–19% for simple landscapes (Supporting Information Table **S1**)  Click here for additional data file
Genes (8): C2, C3, C4A, C5, C6, C7, PSMD1, RPS5
